Paper: PMC11741623
Source: Rummagene, which extracts columns of genes from supplementary tables. Genes are given as human symbols even where the study used another organism, and not in the table's order.

Column: pone.0299440.s032.csv--Name
Genes (6): AKT1, BCL2L11, CD8B, PMAIP1, TRIM15, UBE2S
